Paper: PMC10300300
Gene lists read by software from the paper's tables and supplementary files (Rummagene). Names were converted to human gene symbols, whatever the organism studied; row order is not kept.

Column: mmc4.pdf-0-GRIN2B
Caption: Supplementary Fig. S3
Genes (19): PRKACA, CAMK2B, MAPK3, PRKCA, GRIN1, PRKCG, GRM1, GRIN2A, GRM5, RPS6KA2, MAPK1, PPP1R12A, ARAF, PPP1CC, PPP3CB, CALM2, GRIA1, PPP3CA, CAMK2A
